Paper: PMC11796175
Source: Rummagene, which extracts columns of genes from supplementary tables. Genes are given as human symbols even where the study used another organism, and not in the table's order.

Column: 12864_2025_Article_11299.nxml-Table_5-Target_gene
Genes (8): FCAMR, ITGB7, IKBKB, IL19, IL20, APOA4, POLB, LITAF

Column: 12864_2025_Article_11299.nxml-Table_6-Target_gene
Genes (14): ZAP70, IRF4, IL4R, STAT5A, TRAF2, TRAF6, FOXP3, FZD5, ELANE, PTPN6, TYROBP, TP53, GATA3, TICAM1

Column: 12864_2025_11299_MOESM18_ESM.xlsx-ceRNA_pairs-Unnamed_17
Genes (5): DCSTAMP, MFGE8, CD44, ENPP7, PHLDB1
